Source: Rummagene, which extracts columns of genes from supplementary tables. Genes are given as human symbols even where the study used another organism, and not in the table's order.

Genes (7): CKM, HMBS, MYH2, MYH3, MYMK, MYOG, TFAP4
Column: 12864_2024_10189_MOESM1_ESM.docx-0-Gene_Bos_taurus

Genes (973): ABCA4, ABCC1, ABHD2, ACKR3, ACP6, ACTA2, ACTB, ACTL7B, ACTN1, ACTN4, ACTR2, ACTR3, ACVR2A, ADAM12, ADAMTS2, ADAMTS5, ADAMTS6, ADORA2B, ADRB2, ADSS1, AFAP1, AHCYL1, AHDC1, AJUBA, AKAP6, AKAP7, AKIP1, ALAS1, ALDH4A1, ALDH7A1, AMN, ANAPC13, ANGPTL2, ANKRD1, ANKRD10, ANXA1, ANXA11, ANXA13, ANXA2, ANXA4, ANXA5, ANXA6, AOPEP, AP2M1, AP5S1, AP5Z1, APBB2, APP, ARF4, ARFIP1, ARHGAP1, ARHGAP27, ARHGAP31, ARHGAP32, ARHGAP35, ARHGEF10L, ARHGEF17, ARHGEF2, ARHGEF7, ARL4C, ARL6IP5, ARNT2, ARPC2, ARSL, ASB5, ASNS, ASPH, ATF1, ATF4, ATF5, ATOH8, ATP13A3, ATP23, ATP5F1D, ATP5PF, ATP8B1, ATXN7L3, AURKA, AVPI1, AZIN1, B3GALNT2, B3GAT3, B4GALT1, BABAM2, BAG3, BANP, BAZ1B, BBOX1, BCAR1, BCAR3, BCAS1, BCKDHB, BCL2L1, BCL2L11, BCL2L13, BCL2L14, BCL6, BCL9L, BDH1, BHLHE40, BIN1, BIN3, BLCAP, BLOC1S1, BMAL1, BMP5, BRD3, BTBD19, C1D, C1QL2, C1QTNF1, C1QTNF3, C2CD2L, CABCOCO1, CALD1, CALM1, CALM2, CALU, CAMK2D, CAND1, CANX, CAP1, CAPG, CAPN2, CAPZB, CASQ2, CAST, CAV1, CAVIN1, CAVIN3, CBFB, CBLB, CBX5, CCDC50, CCDC80, CCDC89, CCDC93, CCN1, CCN2, CCN3, CCN5, CCNL1, CCT8, CCZ1, CD164L2, CD44, CD5L, CD9, CD99, CDADC1, CDC27, CDC42EP3, CDC5L, CDC7, CDH1, CDH13, CDH5, CDK2AP1, CDK6, CDKN1B, CDV3, CELA3B, CELF1, CELF2, CEP295NL, CFAP300, CFL1, CFL2, CFLAR, CHD1, CHD2, CHD9, CHN1, CHST3, CHSY1, CIAPIN1, CIBAR2, CILK1, CIPC, CITED2, CLEC3B, CLIC4, CLIP1, CLXN, CMSS1, CMTM2, CMTM7, CNN2, CNN3, CNTLN, COA6, COL15A1, COL1A1, COL1A2, COL3A1, COL6A1, COL6A2, COMTD1, COPS8, CORO1C, COTL1, COX6C, CREB1, CREB3L1, CRIM1, CRIP1, CRISPLD2, CRK, CRYBA1, CRYZL1, CSF1, CSK, CSNK2A1, CSRNP1, CSRP1, CTDSP2, CTHRC1, CTNNA2, CTNND1, CTPS1, CTTN, CTTNBP2NL, CUBN, CUEDC1, CWC27, CXCL3, CXXC5, CYB561, CYB5R3, CYBA, DAB2, DAP, DAPL1, DBN1, DBX2, DCAF11, DCBLD2, DCLK1, DCTD, DDIT3, DDIT4, DENND2B, DGKD, DHX38, DIAPH3, DIPK2A, DKK3, DLC1, DLGAP4, DMRT1, DMRT2, DNAJB12, DPYSL2, DPYSL3, DSE, DSTN, DTNBP1, DTWD1, DUSP1, DUSP10, DUT, ECHDC1, ECM2, EDEM3, EEF1A1, EEF1G, EEF2K, EEIG1, EEPD1, EFHD2, EHD1, EHD2, EHD4, EID3, EIF4E2, ELF4, ELK3, ELMO2, EMC3, EMC7, EMID1, EMP3, ENC1, ENG, ENKUR, ENO1, ENO3, EPHA2, EPHA4, EPHB3, EPHB4, EPHX3, EPS15L1, ERBIN, ERF, ERG28, ERGIC1, ERI1, ERRFI1, ESF1, ESM1, ETS1, ETV6, EVI2B, EZR, FABP2, FADS3, FAM120A, FAM13A, FAM13C, FAM168B, FAM174B, FAM3C, FBLIM1, FBN1, FBXL14, FBXL3, FCN1, FCRL1, FERMT2, FKBP9, FLNA, FLNB, FLNC, FMNL3, FMOD, FNDC3B, FOSL1, FOSL2, FOXP1, FRMD8, FSCN1, FSD1L, FST, FSTL1, FTO, FUBP1, FZD1, GAD2, GADD45A, GADD45B, GADD45G, GADD45GIP1, GALM, GALNT1, GAPDH, GDNF, GFPT1, GGTA1, GLDC, GLIS2, GLOD4, GLS, GNAI2, GNAT1, GNG2, GNPDA1, GOLPH3, GORAB, GPRC5B, GPX1, GSDMC, GSG1, GSG1L, GSN, GTF2H5, GTPBP2, GYS1, HACL1, HCRTR1, HDAC11, HDAC5, HDAC7, HDGF, HERC4, HERPUD1, HERPUD2, HEXIM2, HIF1A, HIP1, HMCN1, HMG20A, HNRNPF, HNRNPL, HNRNPUL1, HOGA1, HOOK1, HOOK2, HOXA9, HS1BP3, HS3ST2, HSF2BP, HSPA4, HSPA8, HSPB8, HTRA1, IBTK, ID3, IDH3A, IER3, IFT43, IGF1R, IGFBP4, IGFBP7, IL1R1, IL33R, IL34, IL4R, ILK, ILRUN, ING3, INPP5E, INPP5K, INSC, IPO13, ISCU, ISY1, ITGA3, ITGA5, ITGB1, ITGB3, ITGB6, JADE1, JCAD, JMJD6, JTB, JUND, JUP, KCMF1, KCNA4, KCNK6, KCTD10, KCTD18, KCTD21, KHNYN, KIF5B, KLF3, KLF4, KLF6, KLF9, KLHL1, KLHL21, KLHL25, KMT2E, KPNA2, LAMA4, LAPTM4A, LARGE1, LASP1, LCMT1, LDLR, LDLRAP1, LEO1, LFNG, LGALS1, LGALS3, LHFPL2, LHFPL6, LIF, LIMA1, LIMD1, LIMS1, LIN52, LIN54, LIPC, LMNA, LMOD1, LOX, LOXL1, LOXL2, LPP, LRIG3, LRRC20, LRRC30, LRRC32, LRRC8A, LRRFIP1, LRRFIP2, LTBP2, LUM, LY86, LZTS1, MACF1, MAN1A1, MAP1B, MAP3K14, MAP4, MAP4K3, MAPKAPK3, MARCHF3, MARCHF7, MAT2B, MB, MBNL1, MBNL2, MCL1, MDFIC, MDM4, MED10, MED13L, MEDAG, MEF2A, MEF2D, MEGF10, MEOX2, MET, METRNL, METTL14, METTL23, MGRN1, MGST2, MKNK2, MLH1, MLPH, MMP14, MMP2, MNT, MOCS1, MOCS2, MPC1, MPZL1, MR1, MRAS, MRC2, MRGPRF, MRPL13, MRPL14, MRPL33, MRPS18B, MRPS27, MRPS31, MSH5, MSLN, MSN, MTPN, MTURN, MUSK, MVP, MXRA8, MYBL1, MYBPH, MYC, MYDGF, MYF6, MYH10, MYH3, MYH9, MYL12B, MYL6, MYLK2, MYO1B, MYOF, MYT1L, MZT1, NABP1, NAGLU, NAIF1, NANP, NCAM1, NCKAP5L, NDRG3, NEBL, NEMP1, NES, NEURL1, NF1, NFE2L1, NFE2L2, NFIC, NFIL3, NFKB1, NGF, NHLRC3, NID2, NKX6-1, NMNAT2, NOAZFP, NOC2L, NOP53, NPVF, NR1D1, NR2F2, NR4A1, NREP, NRP1, NRP2, NT5C2, NTMT1, NTMT2, NTN1, NTN4, NUAK1, NUAK2, NUDT4, NUFIP1, NUP153, NUP160, NUTF2, NXN, OGN, OLFML3, OPTN, OSBP, OSER1, OSTF1, P2RX5, P4HA2, PAF1, PALM2AKAP2, PARN, PBLD, PBX2, PCBP1, PCDHGC3, PCMTD1, PDE5A, PDE6D, PDGFA, PDGFRA, PDLIM1, PDLIM2, PDLIM5, PEF1, PELI1, PELO, PEMT, PERP, PEX26, PFKP, PGR, PGRMC2, PHC2, PHKG1, PHLDB2, PIAS3, PIGN, PIGV, PIM1, PIP5K1A, PITPNB, PKD2, PKM, PKNOX2, PLAT, PLAU, PLCG1, PLEKHA2, PLEKHG3, PLEKHM2, PLEKHO2, PLG, PLIN2, PLOD2, PLPP7, PLS3, PLXDC2, PLXNA2, PLXNC1, PMEPA1, PMP22, PNMA1, PNP, POGK, POLD2, POLD4, POLE4, POLR2E, POR, PPFIBP1, PPIF, PPM1H, PPM1K, PPP1R12A, PPP1R18, PPP1R37, PPP6R3, PPTC7, PRELP, PRKCI, PRPSAP1, PRRX1, PRSS23, PSIP1, PSMD6, PSME3IP1, PTGES, PTGIS, PTP4A2, PTPRE, PTTG1IP, PXDC1, QKI, QRFP, QSOX1, RAB12, RAB26, RAB39A, RAD51B, RAF1, RALY, RANBP3, RAPGEF2, RARA, RASA2, RASGRP1, RBM15B, RBM20, RBM23, RBMS1, RCC1L, REEP3, RFLNA, RFX7, RGS3, RHEB, RHOB, RHOF, RIBC2, RIMKLB, RIN1, RIN2, RMDN2, RND3, RNF10, RNF185, ROR2, RPL10A, RPL27A, RPLP0, RPS15A, RPS4Y1, RPUSD4, RRAS, RRAS2, RTKN2, RTN4, RTN4IP1, RUNX1, RXRA, S100A10, S100A11, S100A16, S100A4, SAE1, SAFB, SBF2, SBNO2, SCFD2, SCHIP1, SCPEP1, SDC1, SDCBP, SEC14L1, SEC22B, SEPTIN11, SERPINE1, SERPINH1, SERTAD1, SETD4, SFRP2, SFTPC, SGCG, SH3BP4, SH3BP5, SH3GL1, SH3GLB1, SHQ1, SIRAL2, SIRT2, SIX2, SKP2, SLC17A5, SLC1A4, SLC20A1, SLC22A15, SLC25A15, SLC25A37, SLC26A2, SLC28A1, SLC29A1, SLC2A2, SLC35B1, SLC38A2, SLC39A13, SLC3A2, SLC6A17, SLC6A2, SLC7A5, SLC7A6OS, SLC9A5, SMAD3, SMAD6, SMAD7, SMARCC2, SMG9, SMIM3, SMYD4, SNAI1, SNAI2, SNAP47, SNX18, SNX24, SNX33, SOD3, SOX30, SOX5, SP1, SPARC, SPATA9, SPC24, SPECC1L, SPEG, SPRYD3, SPTLC2, SQOR, SRF, SRFBP1, SRR, SRSF10, SSR1, SSR3, ST3GAL1, ST3GAL4, STARD13, STAT1, STK10, STK17A, STK40, STXBP1, SUPT3H, SVIL, SWAP70, SYNPO2, SYS1, SYT17, SYTL2, SZRD1, TAGLN, TALDO1, TBC1D10A, TBC1D20, TBC1D22A, TBC1D24, TBC1D4, TBC1D7, TC2N, TCEANC, TCF7L2, TCIM, TENT4A, TES, TEX264, TFB1M, TGFB2, TGIF1, THBS1, THSD1, THUMPD3, TICAM1, TIMP3, TKT, TLCD1, TLDC2, TLN1, TMBIM1, TMBIM6, TMCC1, TMED1, TMED10, TMEM158, TMEM50A, TMEM60, TMPPE, TMSB4X, TMX1, TMX3, TNC, TNFRSF1A, TNFSF18, TNN, TNNC1, TNNC2, TNNT3, TNS4, TOM1, TOM1L2, TP53INP1, TPCN2, TPGS2, TPM1, TPM2, TPM4, TPMT, TRAF3IP2, TRAK1, TRAM2, TRAPPC3, TREX1, TRIB1, TRIM8, TRIO, TRMT5, TSC22D2, TSPAN3, TTYH2, TUBB, TUBB6, TUFT1, TWF2, TXN2, TXNDC8, UBE2V1, UBE3A, UBL4B, UBR5, UBTD2, UCK2, UGCG, UNK, UPK2, UQCRB, USP33, UST, UTP11, UTRN, VAC14, VASH1, VASH2, VASN, VASP, VCL, VEGFC, VGLL3, VGLL4, VIM, VIP, VPS36, VPS37B, VPS53, VSIG8, VWC2L, WARS1, WDR1, WDR45B, WDR75, WEE1, WRAP53, WWTR1, YPEL2, YWHAG, ZBED5, ZBTB1, ZBTB7B, ZC3H10, ZC3H14, ZC3H4, ZCCHC8, ZEB2, ZFHX4, ZFP3, ZFP36, ZFP36L2, ZMYM6, ZMYND8, ZNF133, ZNF32, ZNF366, ZNF438, ZNF444, ZNF706, ZNF774, ZYX, ZZZ3
Column: 12864_2024_10189_MOESM10_ESM.xlsx-SE_pbsc-Unnamed_7

Genes (936): ABCA4, ABCC1, ABHD2, ACKR3, ACLY, ACO2, ACP6, ACTA1, ACTA2, ACTB, ACTC1, ACTN1, ACTN4, ACVR2A, ADAM12, ADAMTS5, ADAMTS6, ADORA2B, ADSL, ADSS1, AFAP1, AHCYL1, AHDC1, AIF1L, AJUBA, AKAP6, AKAP7, AKIP1, AKIRIN2, ALAS1, ALDH4A1, AMN, AMPD1, ANAPC13, ANAPC7, ANGPTL2, ANKRD1, ANKRD10, ANTXR1, ANXA13, ANXA2, ANXA4, ANXA5, AOPEP, AP5Z1, APBB2, APP, ARF4, ARFGAP2, ARHGAP1, ARHGAP27, ARHGAP32, ARHGAP35, ARHGEF2, ARHGEF7, ARNT2, ARPC1B, ARPC2, ART3, ASB5, ASH1L, ASNS, ASPH, ATF1, ATF4, ATF5, ATP1A1, ATP5F1D, ATRN, ATXN7L3, AZIN1, B3GALNT2, B4GALT1, BABAM2, BAG3, BAZ1B, BBOX1, BCAR1, BCAR3, BCAS1, BCAT1, BCKDHB, BCL2L1, BCL2L11, BCL2L13, BCL2L14, BCL6, BCL9L, BDH1, BHLHE40, BIN1, BIN3, BLCAP, BLOC1S1, BMP5, BPGM, BRD3, BRI3, BTBD19, BTG1, C1QL2, C1QTNF3, CABCOCO1, CALD1, CALM1, CALM2, CALU, CAMK2D, CAMK2G, CAND1, CANX, CAP1, CAP2, CAPN2, CASQ2, CAST, CAT, CAV1, CAV3, CAVIN1, CAVIN3, CBFB, CBLB, CBLN3, CBR3, CBX5, CCDC141, CCDC43, CCDC80, CCDC93, CCDC97, CCK, CCN1, CCN2, CCNL1, CD164L2, CD28, CD44, CD5L, CD63, CD9, CD99, CDC27, CDC42EP3, CDC7, CDH1, CDH13, CDH5, CDK2AP1, CDK5R1, CDK5RAP1, CDK6, CDKN1B, CDV3, CEBPD, CELA3B, CELF2, CEP295NL, CEP95, CERS3, CFAP95, CFL2, CHCHD6, CHD2, CHN1, CHRDL1, CHRNG, CHST3, CIAPIN1, CIBAR2, CILK1, CIPC, CITED2, CLCA1, CLEC3B, CLIC4, CLIP1, CLVS1, CLXN, CMSS1, CMTM2, CMTM7, CMYA5, CNBP, CNKSR3, CNN3, CNP, CNTLN, COA6, COL1A1, COL1A2, COL6A1, COPS8, CORO1C, CORO6, COTL1, CREB3L1, CRIP2, CRISPLD2, CRK, CRYZL1, CSF1, CSK, CSRNP1, CSRP1, CTHRC1, CTNND1, CTPS1, CTSK, CTTN, CUBN, CUEDC1, CXXC5, CYB561, CYB5D1, CYP17A1, CYP2S1, DAB2IP, DAPL1, DBN1, DBX2, DCAF11, DCBLD2, DCLK1, DDAH2, DDIT3, DDIT4, DDX41, DENND2B, DGKD, DHRS12, DHRS3, DIP2C, DIPK2A, DKK3, DLC1, DLGAP4, DMRT1, DMRT2, DNAJB12, DNAJC5, DRC9, DSTN, DTNBP1, DTWD1, DUSP1, DUSP10, DUT, DYSF, ECHDC1, ECM2, EDEM3, EDN2, EEF1G, EEF2K, EEPD1, EFHD2, EHD1, EHD2, EHD4, EIF4EBP2, ELK3, EMC3, EMC7, EMID1, ENC1, ENG, ENKUR, ENO1, EPHA4, EPHB3, EPHB4, EPHX3, EPS15L1, ERF, ERG28, ERGIC1, ERI1, ERRFI1, ESD, ESF1, ESR1, ETS1, ETV6, FABP2, FADS3, FAM120A, FAM131A, FAM13C, FAM174B, FAM3C, FAM8A1, FBLIM1, FBXL14, FBXO3, FBXO30, FCN1, FCRL1, FERMT2, FGGY, FH, FHL2, FHOD3, FILIP1, FIP1L1, FITM2, FKBP9, FLNB, FLNC, FMNL3, FMOD, FNDC3B, FNDC5, FOS, FOSL2, FRMD6, FRMD8, FRYL, FSCN1, FSD1L, FUBP1, GABPA, GADD45A, GADD45B, GADD45G, GALNT1, GBF1, GDNF, GFOD2, GH1, GIPC2, GJD2, GLDC, GLIS2, GLRX3, GLS, GNAI2, GNB1, GNG12, GNG2, GOLPH3, GORAB, GPRC5B, GSDMC, GSG1, GSG1L, GSN, GTF2H5, GULP1, HAAO, HDAC11, HDAC7, HDGF, HERC4, HERPUD1, HEXIM2, HIGD2A, HIP1, HMCN1, HMG20A, HNRNPF, HNRNPL, HNRNPR, HOGA1, HOOK1, HOOK2, HORMAD2, HS3ST2, HSF2BP, HSPA4, HSPA8, HSPB3, HSPB8, HTRA1, ID3, IDH3A, IER3, IER5L, IFFO1, IGF1R, IGSF23, IL10, IL4R, ING3, INPP5E, IP6K2, ISCU, ITGA3, ITGA5, ITGB1, ITGB3, ITGB6, JADE1, JAM3, JCAD, JMJD6, JTB, JUP, KAT8, KCNJ2, KCTD18, KIF20B, KIF5B, KL, KLF3, KLF6, KLF7, KLF9, KLHL41, KMT2E, KPNA2, LAMA4, LAMC1, LAPTM4A, LARGE1, LASP1, LCAT, LDLR, LDLRAD3, LFNG, LGALS1, LHFPL2, LHFPL6, LIF, LIMA1, LIMD1, LIN52, LIPC, LMNA, LMOD1, LMOD3, LOX, LOXL1, LOXL2, LPP, LRIG3, LRP12, LRRC10, LRRC18, LRRC30, LRRC4, LRRFIP1, LRRFIP2, LSM4, LSP1, LTBP2, LUM, LY86, LYL1, LYPLAL1, LYSMD4, MACF1, MAGEF1, MAIP1, MAMSTR, MAP1B, MAP2K2, MAP3K14, MAP3K9, MAP4, MAPKAPK3, MARCHF3, MARCHF7, MARVELD1, MB, MBNL1, MBNL2, MCL1, MDFIC, MDM4, MED13L, MEF2D, MEGF10, MEOX2, MERTK, MET, METTL14, MFNG, MGRN1, MGST2, MICALL2, MITF, MKNK2, MLPH, MMP14, MMP2, MNMIP1, MNT, MOCS1, MPC1, MPZL1, MR1, MRAS, MRC2, MRPL14, MRPL33, MRPL38, MRPS31, MSLN, MTPN, MTURN, MTX1, MUSK, MXRA8, MYBL1, MYBPH, MYC, MYF6, MYH3, MYH7, MYH9, MYL1, MYL6, MYL9, MYLK2, MYO1B, MYOD1, MYOF, MYOG, MYOM1, MYOM2, MYOT, MYOZ2, MYOZ3, NAA40, NAGLU, NAIF1, NANP, NARS2, NCAM1, NCKAP5L, NDFIP2, NEBL, NES, NF1, NFE2L1, NFIC, NFX1, NHLRC3, NHSL1, NICN1, NID1, NKX6-1, NMT1, NOAZFP, NOC2L, NOP53, NPVF, NR1D1, NRP1, NT5C2, NTAQ1, NTMT1, NTMT2, NTN4, NUAK1, NUAK2, NUDCD3, NUDT17, NUDT4, NUFIP1, NUMA1, NXN, OGDH, OLFML3, OPTN, OSER1, OSTF1, OTOG, OTUD7B, P4HA2, P4HA3, PAFAH1B1, PALM2AKAP2, PARVA, PCBP1, PCDHGC3, PCMTD1, PDE6D, PDGFRA, PDLIM2, PDLIM3, PDLIM5, PDLIM7, PEF1, PEX14, PFKP, PFN1, PGR, PGRMC2, PHC2, PHLDB2, PHYHD1, PHYHIPL, PI16, PIGV, PIM1, PIP5K1A, PIPOX, PITPNB, PKD2, PKM, PKNOX2, PLAT, PLCXD1, PLD6, PLEKHA2, PLEKHF2, PLEKHM2, PLEKHO2, PLG, PLOD2, PLXDC2, PLXNA2, PNMA1, PNMA8A, PNP, POGK, POLD2, POLD4, POLE4, POLR2E, POMT1, POP1, POR, PPFIBP1, PPIF, PPM1H, PPM1K, PPP1R10, PPP1R12A, PPP1R18, PPP1R37, PPP6R3, PPTC7, PRELP, PRPS1, PRRX1, PRSS23, PSAT1, PSIP1, PSMD6, PSMD7, PSME3IP1, PTGES, PTGIS, PTGR2, PTP4A2, PTPRE, PURB, QKI, QSOX1, QTMAN, RAB12, RAB26, RAB31, RAB3IP, RAD21, RAD51B, RAF1, RALY, RAN, RANBP2, RANBP3, RARA, RASA2, RASGRP1, RBFOX2, RBM20, RBM24, RBMS1, RCC1, RCC1L, RDH12, RFLNA, RFX7, RGS9, RHOF, RIBC2, RIMKLB, RIN1, RIN2, RMDN2, RNF34, RNF6, ROM1, RPA2, RPL10A, RPL27A, RPLP0, RPRD1B, RPS4Y1, RPUSD4, RRAS, RRAS2, RTKN2, RTN2, RTN4, RUNX1, RXRA, S100A16, S100A2, S100A5, SAAL1, SAE1, SAFB, SBNO2, SCARB1, SCHIP1, SCRN1, SEC14L1, SEC22B, SEMA4C, SEMA7A, SEPTIN11, SERINC2, SERPINE1, SERPINF1, SERTAD1, SFRP2, SFTPC, SGCD, SH3BP5, SHQ1, SIK2, SINHCAF, SIRT2, SIX2, SIX5, SKP2, SLC17A5, SLC1A4, SLC1A7, SLC25A15, SLC25A30, SLC25A37, SLC26A2, SLC28A1, SLC29A1, SLC2A1, SLC2A2, SLC2A6, SLC39A13, SLC3A2, SLC43A2, SLC6A17, SLC7A6OS, SLC9A5, SMAD2, SMAD3, SMAD7, SMG9, SMIM3, SNAI1, SNX24, SNX25, SNX33, SOCS7, SOD3, SORBS1, SORBS2, SORBS3, SOX30, SPARC, SPATA24, SPATA9, SPATS2L, SPC24, SPEG, SPRY1, SPRYD3, SPTAN1, SQOR, SREBF1, SREBF2, SRF, SRR, SRSF10, SSR1, ST3GAL4, STARD13, STK10, STK17A, STK17B, STK40, STXBP1, SUPT3H, SVIL, SWAP70, SYNPO2, SYS1, SYT17, SYTL2, SZRD1, TAF8, TBC1D10A, TBC1D19, TBC1D20, TBC1D22A, TBC1D24, TBC1D4, TBC1D7, TBC1D8, TCEANC, TCF12, TCF21, TCF4, TCF7L2, TCP11, TENT4A, TEX264, TFAP4, TFB1M, TGFB2, TGFBR2, TGIF1, THBS1, THSD1, THUMPD3, TIMM22, TIMP2, TLDC2, TLN1, TMBIM1, TMCC1, TMED1, TMED10, TMEM126A, TMEM132A, TMEM138, TMEM158, TMEM187, TMEM50A, TMEM53, TMEM60, TMEM87A, TMOD1, TMPO, TMSB4X, TMX1, TNFSF18, TNN, TNNC1, TNNC2, TNS1, TOM1, TOM1L2, TPD52L1, TPGS2, TPM1, TPM2, TPM4, TPMT, TPT1, TRAF3IP2, TRAK1, TRAM2, TRAPPC3, TREX1, TRIM55, TRIM8, TRIO, TRMT5, TSC22D2, TSPAN11, TSPAN3, TTYH2, TUBA1A, TUBB6, TUFT1, TXN2, TXNDC8, UBAC1, UBE2V1, UBE3A, UBL4B, UBTD2, UCK1, UGCG, UMPS, UNC13C, UPK2, UQCRB, URM1, USP33, UST, UTP11, UTRN, VAC14, VAPA, VASH2, VASN, VASP, VCL, VEGFC, VGLL3, VGLL4, VIM, VPS26C, VPS37B, VPS53, VWA1, VXN, WARS1, WDFY1, WDR1, WDR38, WDR45B, WDR5, WDR75, WWTR1, XDH, YPEL2, YWHAG, YWHAZ, ZAR1L, ZBED5, ZBTB7B, ZC3H14, ZC3H4, ZCCHC8, ZEB2, ZFAND3, ZFHX4, ZFP36L2, ZMYND8, ZNF133, ZNF366, ZNF408, ZNF438, ZNF608, ZNF668, ZNF706, ZNF774, ZZEF1, ZZZ3
Column: 12864_2024_10189_MOESM11_ESM.xlsx-SE_dbsc-Unnamed_7

Paper: PMC10935830
